Paper: PMC13694439
Gene lists read by software from the paper's tables and supplementary files (Rummagene). Names were converted to human gene symbols, whatever the organism studied; row order is not kept.

Column: 12094_2026_4374_MOESM2_ESM.docx-0-Supplementary_Table_2_SiRe_reference_range
Genes (7): BRAF EGFR KIT KRAS NRAS PDGFRA PIK3CA
